Paper: PMC5601168
Source: Rummagene, which extracts columns of genes from supplementary tables. Genes are given as human symbols even where the study used another organism, and not in the table's order.

Column: oncotarget-08-60640.nxml--GENE
Caption: usually transmitted as an autosomal dominant trait, even though recessive forms have been reported [**1**]  Human genes associated with ACINTERCALATED DISC GENESPKP2DSG2DSC2JUPTMEM43DESCTNNA3OTHER GENESTGFb3TTNLMNAPLN
Genes (10): CTNNA3 DES DSC2 DSG2 JUP LMNA PKP2 PLN TMEM43 TTN
